Paper: PMC8712563
Gene lists read by software from the paper's tables and supplementary files (Rummagene). Names were converted to human gene symbols, whatever the organism studied; row order is not kept.

Column: fimmu-12-707542.nxml--Specific_Target
Caption: cell therapy for both hematological and solid tumors, which are registered on ClinicalTrials.gov ( **Table 1**)  Clinical trials of CAR-NK cell therapies against hematological malignancies and solid tumorsCD7CD19CD33CD22CD19/CD22BCMAROBO1MesothelinPSMAUnknownHER2MUC1NKG2D ligands
Genes (9): CD19, CD22, CD33, CD7, ERBB2, FOLH1, MUC1, ROBO1, TNFRSF17
